Paper: PMC7824231
Gene lists read by software from the paper's tables and supplementary files (Rummagene). Names were converted to human gene symbols, whatever the organism studied; row order is not kept.

Column: nutrients-13-00099-s001.xlsx-S2-Unnamed_4
Caption: Click here for additional data file
Genes (1951): FOSB, CARS1, GRM7, OTOR, MSH5, SOCS2, SDAD1, RBMS3, EMC4, TSPAN13, OTUD6B, MOG, BAALC, PLSCR4, PRSS36, SPECC1, TMEM216, IFTAP, SETDB1, HOXD8, ZNF488, HSCB, KLRG1, GPHA2, PRDX1, JUND, HAVCR1, PAX3, TAFA2, DYRK1A, EIF4G3, CERS5, RB1CC1, USP10, LRRC8B, LYPLAL1, C17orf58, PIM1, DNALI1, CAST, MAP2K3, ZBTB16, PLPP3, DISP1, YTHDC2, GNB4, PPT2, CORO2B, OR1L8, RADIL, CLDN11, CRABP2, SNX29, SON, PNPO, G3BP1, METTL21C, COA8, DMRTA2, IGF2BP3, CD109, RNF207, MEF2C, ATP13A2, STK32C, TTC5, RALYL, ZFYVE28, SHISA7, CDC42EP3, SIDT2, DSG2, TSPO, MSH2, SLC66A2, FBXW7, SLC18A2, DLX5, RANBP2, HCN1, BCKDHB, HLA-DOA, KCTD5, ATP2A3, STMN2, TMEM150C, GRPEL1, ADAMTS8, SHOX2, NOTCH3, STAMBPL1, GOLGA8B, MAGI1, PGLYRP1, STAM, ORAI2, FRMD3, ZNF385B, GDPD5, GAD2, RAB12, SMAD9, CDYL, TCF25, C11orf87, NTAQ1, POLA2, KCNIP1, CHSY3, AFAP1L1, SLC35H1, TRIM25, WNT11, GALNT2, PTCH1, C2CD2L, SEZ6, CPNE7, ADCY8, IQCF2, PHF1, NPTX2, NOVA2, FKBP14, ME1, ZFP69B, DNTT, NECTIN1, LILRB1, CORO2A, EFHD2, GBX2, ARHGAP32, HTR6, CCDC85C, PWWP2A, SLC6A4, GALNTL6, GRK5, FRG1, HFE, ATAD5, IL17RD, MGARP, ASB13, TSPAN4, FGD3, ITIH1, AIF1, FAM135B, HMCN2, H2BC5, MTFR2, ARID1A, MGAT5B, MYRFL, DDI2, MORF4L1, EPAS1, ORC5, PRKCE, TNFRSF21, STAT5B, PPP2R5C, PTGER2, TMEM59L, RSRC1, SCN4B, PYROXD1, DDR1, STAC, POLR1A, EGFL7, EIF5A2, LRRC2, GDAP1, ZFAT, BBX, MOB1A, LAMTOR4, GPX5, DNHD1, MEGF11, DNAH10, IFNL4, CARD19, EYA2, PCDH15, TET3, ATE1, CHD5, STARD3, COL18A1, ADAMTS2, ARAP1, BEGAIN, RGPD3, CAMK2N1, CENPS-CORT, SPTLC2, SRM, COL4A3, GTF2A2, TMEM181, RXFP1, ULK2, RO60, KNDC1, TGOLN2, NUP43, CHD9, MCAT, NAV2, LDB1, RAB21, OR5B2, SBF1, DPF1, CACNG6, LCE3B, SLC26A3, EGLN3, NSF, NPHS2, INTS12, MACROD1, CYLC2, ALCAM, FGF4, ADGRD1, LIMA1, CPAMD8, TSBP1, IL12RB2, TSGA13, GSTA4, ANKRD28, ADD1, OTULIN, UBE2E1, B3GNT3, SEZ6L2, CACNA1H, MBOAT2, AKAP6, OXR1, MAN2A2, MGAT4C, PNKD, SLC4A9, ARHGEF10, ERLIN1, CACNA1B, DLGAP2, SIGLEC11, SIK2, KCNQ4, ADGRA3, SERPINB6, TSLP, HSPA12B, IER5, RAB36, KCNC1, ESRRG, RAD51B, TC2N, LRRN1, RAP1GAP2, DIS3L2, INO80B, PDE4D, OLIG2, TBC1D31, FAM110B, DIP2A, PRAG1, CELF4, SLC26A7, MYO1E, AARS2, ZNF492, GRM1, TSTD1, MELTF, ABHD15, CNTNAP2, HEMGN, CTNND2, CABCOCO1, FANCA, PSMA3, SETD2, PXMP2, RNF13, AOPEP, CCDC181, NFATC4, UTRN, RPL7, RUFY1, TEC, PPIL2, CEP131, TXN2, SORCS2, SAMD14, UTS2B, PTK7, PHACTR1, XXYLT1, MEOX1, UBE2Z, UBASH3B, LEP, HBM, IRF4, TMIGD2, MACF1, ABCB11, RACGAP1, ZNF385A, EMC2, AP1B1, CEP43, METAP1, MMP21, CAP1, ZNF48, RPAP3, RYR2, POU2AF2, RGS6, CD81, EGFLAM, UPP1, AFF3, PIK3R3, PAK6, TCHH, MACROD2, PPP2R5E, RBMS1, THSD7B, PCNT, FAM174B, SNX14, TULP1, OSBPL5, TSPAN2, SCAP, MLLT1, CHL1, TBC1D2B, TCF7L2, PRKG1, BAMBI, MICB, ANKRD30BL, CCDC196, HLA-DRB1, VIRMA, SMAD3, HPSE2, TIPE1, ONECUT1, FCHO1, TOGARAM2, ETS1, ANGPT1, OSBPL8, FRG2C, DCHS2, CA12, KCNK5, MECOM, MAEA, ZFP1, MYH11, NEXN, S1PR2, TMEM218, OR2W1, OCA2, TM9SF3, CFAP73, ZNF334, RGMB, CHRNB2, CYB5R2, SLC9D1, CDKN1C, DLG4, ADHFE1, FLI1, RUVBL1, ETS2, TRPC4, TRIB2, DVL2, PNP, MTNR1B, CTXN2, MTMR3, MAPK1, PDE4B, CDC42BPA, TNN, NDUFV2, PTPRN, TEDC2, EEA1, STK24, SLC5A1, CACNA2D1, ZIC1, C1QL3, JUN, RCAN3, TCF12, WNT5A, APOBEC3G, TNFRSF9, DIP2C, AMACR, PCED1B, ISM1, NSG1, CACNG3, RFTN1, PLEKHG1, TRAPPC12, HDGFL1, ZHX2, TNR, KCNJ1, KRABD3, OSCP1, HS3ST3A1, NPAS4, RB1, MALRD1, DNAAF3, SALL3, C1orf94, TRIM17, BPI, RUFY3, FIGN, TG, ANKRD18B, TP73, CHGA, APOLD1, UGT8, PCGF6, TRIO, CSMD1, TRERF1, VWA3B, LYST, POC1B, ITGB4, DHX35, ATG10, TMEM120B, TDRP, SSBP3, EBF1, RBM47, RNASEL, AKR1C3, CCDC17, GADD45B, PPP1R2, SLC35A5, FOXO3, GSPT1, MPPED2, ZNF260, ATP4B, ZNF486, ATF6, SPTBN4, FRMD6, BNC2, DMTF1, FNIP2, PI16, DUSP16, BRD2, VPS26C, EXOC3L4, XBP1, TTF2, ERICH5, PDSS1, SPRED1, RBFOX2, CTTNBP2, PUS1, KRTAP9-7, SLC2A9, NSRP1, DYNC2I1, CAMKV, CA7, CLMN, LYSET, CDV3, NELFCD, FBXW8, BBOX1, RALB, EFCAB11, ATP4A, LMTK3, CYP2E1, USP7, PCCA, LRRC14B, HOPX, AHNAK2, PDS5B, SNTG2, SORCS3, CCDC112, MYOD1, LYPLA1, CCDC50, UNC5A, HLA-DPB1, JAZF1, UBTD2, GNAS, EXOC4, ABCA7, ADGRA1, CDKAL1, HEXB, TCAF1, ZC3H18, PLBD1, PEX7, GABRB3, KCNS2, CCDC62, OTOP3, CCSER1, TUSC1, TOX2, RHCE, MKNK2, RIMBP3, DGKE, ASRGL1, TRIM2, ADGRG3, RCC2, TCL1A, CSGALNACT1, IFNGR2, MPZL1, RAB4A, COL11A2, BMERB1, SLC35G2, H3-3B, EIF4B, DENND11, CMTM8, MACC1, LIN28A, CTIF, UNC13A, LTF, PROM1, LCE3C, NGLY1, PTPRD, MED20, ERCC5, ARL4D, RBFA, WASHC3, FZD3, QRFP, ORC4, ABI3, C2, UNC5D, TGFBR2, AKR1C2, BRIP1, PIAS2, ABLIM2, TENM2, CCNB1IP1, STMP1, ANKRD36, RRM2, MFSD11, POU6F1, ESYT1, TNIP3, ZNF415, MED27, RBM33, LRRFIP2, PKHD1L1, ABCB10, SHROOM3, DOK7, RPS6KA2, GJB2, FCGBP, TESK2, MYRF, SORCS1, MOB3A, TNK2, ASPDH, DMC1, CENPU, CHCHD6, GPR15, AP3B1, CENPP, CCND1, MAP10, SUSD4, NEFH, CRHR2, ZDHHC14, PLIN2, JPH3, CFAP251, SERHL2, GPR37, HOXA5, CCDC69, CD47, ZNF440, SENP5, MBP, SSPN, PRKCH, UBQLN3, ANO2, PDGFRB, KCND3, CLHC1, ATF7IP, RNF166, MICAL2, SLCO5A1, WDR36, TAB2, LTA, CFAP54, MCPH1, ADAMTS16, OTUD7A, AKR7L, BST1, CHST11, SUB1, HIVEP3, BCAR1, ATP6V1H, CFAP157, LHFPL2, SH3BP2, GLB1L, CASP9, RNF6, TANC1, DNAH7, SH2D4B, GPC5, MCUB, WASF2, SLC9A1, L3MBTL2, DYSF, MOB1B, ARNT2, TMEM106C, RAB1B, S100A1, LIMS1, LRRC27, RTN4, RTTN, DSCAM, MAPT, MCCC1, NRG1, CFI, PDCL2, RUNX1T1, TMIE, LMX1A, ZNF578, SLC39A11, GPR180, SCUBE1, ITPK1, HLA-DRB5, TAP2, SIGLEC5, OBSL1, INPP1, HFM1, ZSCAN22, TEX10, SYCE1L, TGM6, S100A13, SNED1, PGA3, HOXD13, STEAP3, LDHC, PTPRK, LOXL1, PDLIM7, ANKRD11, FNDC1, PLCD3, CHRNA4, SLC17A7, INTS6, FAAH, SMAP1, MUCL1, RALGAPA2, HLA-DQB2, PRDM16, SAXO4, NPR2, SIPA1, PITPNC1, SULT2B1, ANPEP, CRTAP, RNF208, FAM53B, FN3K, TTC34, PFKFB3, LDLRAD4, MYPN, ACADM, FARP2, DOC2B, KLHL14, PARP8, PCK2, SERGEF, MYO10, HTRA4, PODXL2, PLB1, NEK6, MYO15A, GPR31, PAX6, TRAK1, PLCL2, RAPGEF3, MARVELD3, LDLR, SALL2, CRISPLD2, SMNDC1, CIMAP3, PCDHB11, LIMCH1, ZNF438, AP1G1, PCSK5, GSG1L, SLAIN2, MAP4, ZNF470, ETV7, SLC33A1, ATG13, PRKCG, PDLIM5, OR12D2, AUTS2, BPIFC, DCP1A, CREB5, LIN54, KSR1, PLA2G1B, HOXB3, PARVA, CLPSL1, SLC24A3, GRINA, CLSTN1, PHLDB2, AVPR1A, SLCO1A2, EMILIN1, GLI3, SV2C, NODAL, GPR19, ADAP1, DRD4, GTF3C6, OR4L1, DCAF4, TOX, ISCU, KRAS, IPO13, HECTD4, SYN2, SYNE1, DMXL2, CCM2L, TMEM63A, NFAT5, KRT33B, HOMER3, MAML2, NDUFB2, RUNX2, RBM15B, ZNF257, ZBTB24, LRFN2, TMEM79, DCTN2, GAB1, FGR, MICU2, ZDHHC1, PDXK, GALNT18, HLA-DQA2, PHIP, NTM, PIP4K2A, MMEL1, SLCO4A1, GAL3ST3, EBAG9, SLC2A14, PTPN12, RIC8B, GFPT2, FLT4, TMEM126A, PRKN, LRIG1, PRR23E, DEPDC5, NLRP5, ZBTB40, CRYZL1, GALNTL5, ZCCHC7, MYO5B, DBT, ENPP2, TPM2, KLHL9, SEPHS2, KIF19, GUCY1B1, TBCD, CPA4, DNAH11, CABP1, PSME4, ALOX5AP, KASH5, HLA-B, IER3IP1, NDRG3, DSCAML1, CEP97, BEND3, GNG7, E2F3, PLEKHA5, PTPN14, USF3, BRAF, KCNG2, FAM24B, ZNF284, LHX5, MOS, PMAIP1, TTBK1, APBB2, STK32B, PCDHGA1, PRIMPOL, LILRA3, CUX1, SLC1A7, TAL1, CEP57L1, IDH1, GLDC, SUCLG2, HNMT, JAK1, EMX1, GSDME, CDH4, CAMK1D, ZNF883, OSGIN2, MRTFA, POGZ, LCN10, ENTREP1, CEP135, FSIP1, TARS1, HIKESHI, BMPR1B, TMEM263, ISCA1, CYFIP2, MS4A15, TRMO, BCL11B, TAAR9, REV3L, TECTA, AADACL2, IRF8, ANKRD34B, RNF220, ITPRID1, CRTAC1, GULP1, RRBP1, CDAN1, UBE2E3, FILIP1, ACYP2, CA10, NECAB1, TCERG1, IL2, ZNF292, TBX20, ALKAL2, GABBR1, HLA-DPA1, ROBO1, NFATC1, FPR3, TIMP2, SPRN, ARGLU1, CAMTA1, GNAI2, KPNA6, FAM8A1, SPATA13, SIK3, CAPN2, SLITRK5, TWF1, SLC35F4, FAM167A, POLDIP3, TIGD3, BCAS4, ADAM12, RBM4B, ABO, SCOC, CYP26C1, FOLR3, CACNA2D3, TET2, DPP10, MED9, AK8, SNX2, THNSL2, CTAGE6, HOXB7, CYP2C18, MRPL41, HSF1, CA1, SAAL1, PTPN4, KCNA6, PAX9, PRR13, DGKG, RAI14, MYT1, RNF216, KCNQ5, DDX10, ZNF638, IFT25, GCM1, SLCO6A1, BCL10, FABP5, PACSIN1, NAA60, CD274, SLC6A15, IGSF9B, ARMC1, ETFB, OSBPL9, ZNF266, NUDT14, NAV1, AFAP1L2, USP40, TEAD1, RASSF1, LIN28B, MYOM1, TCF21, CBFA2T3, SLC9A3, PENK, OCEL1, NCS1, RGS4, HIC1, NEK1, BDKRB2, AKAP3, ORC2, KPNA5, MRPS10, NBN, AZI2, SMARCAL1, CRYL1, HPSE, OPLAH, SFTA2, ADARB2, EBF3, FUT8, EEIG1, JARID2, RYR1, ZAN, FDX1, ZNF17, PID1, ZNF697, FANCG, MND1, ANXA2, CCDC158, MR1, HRH1, KCNK10, RAB17, KANK4, CHEK1, PLOD1, KCNJ6, ZBTB45, PTPRN2, ZNF317, RIGI, ZNF705D, PPP1R18, COL7A1, SPTBN5, CDK6, PHLDA2, SKAP1, TRMT10B, RASGRF1, OR5D16, SPATS2, HMGN1, HINT2, COL27A1, DIP2B, TP63, KLF16, SHC2, ZNF696, ROS1, HLA-C, C1orf74, CACNA1C, FBRSL1, ZNRF3, VAPA, PPP2R5A, SLC16A10, TNFRSF8, MYADM, KIF26B, EZH2, PPP2CA, IRX4, PRELID3B, TMEM121, SLC22A3, BAZ1B, BICDL1, HLA-E, MDC1, TERT, WT1, HNRNPH3, TRNT1, SLIT2, INTS9, PLAG1, FAM180A, DDAH2, KCNA3, HEG1, PTP4A1, HIP1R, GPR160, SYBU, CAPZA2, RNPS1, NECTIN3, HLA-G, KCTD10, PNMT, TLX3, DPYSL2, ASL, MYOF, ITGA9, MRGPRE, BCLAF1, RRM2B, CARMIL1, TBC1D5, LMX1B, SURF6, PDE5A, KCTD18, SGSH, WDR25, KLRC3, XRN1, PDK2, CPEB3, LRIG2, DAXX, MMP13, CHRM2, CLYBL, FGF12, LDAF1, FER, CSNK1G1, NT5DC3, AMOTL1, C18orf21, SYNDIG1L, TLE6, ANKRD45, DENND1A, FRYL, PDCD1, TNS4, MYT1L, FBXO7, GPR139, CSPP1, COPS9, MPIG6B, MYO1F, HDAC9, BABAM2, MGAT4D, SIGLEC14, HSPG2, PRDM6, MTUS2, LYPD6B, GRIA4, ESYT3, RAPGEFL1, TCEA2, COX6C, GAS2, TSC22D1, PDCD6, DPF2, ATP10A, TMEM161B, ADGRE1, SCAMP1, RAD21, MGMT, ST8SIA1, PTH2, NT5C1B, SPG7, TTC21B, DPP6, MROH6, SLC20A1, KIF21A, MREG, SNPH, IQGAP2, HIVEP1, IRF2BP1, HNRNPF, ZNF667, CBLB, OPCML, GATB, TTC28, FRMD1, GALR3, RAB3GAP1, ADAM33, CTTNBP2NL, MTMR12, OPA1, TENT4A, TRAPPC9, POTEF, HOXC8, SLC67A2, HSF2, TCF3, LARP1B, LY6D, CR1, KMT5C, EMID1, WSCD1, CALCB, ATRNL1, RHOT1, PSMD11, ACOXL, SCRN1, NIPAL3, KCNH8, ZMYM5, EXOC6, IGSF21, SELPLG, SOCS1, RBPJL, GPATCH2L, EVA1A, ADA2, ALDH4A1, CDC5L, GLB1, ERI3, GML, GPD1L, UGCG, CSTA, KIF5C, ST3GAL1, MED24, MAP4K3, MUC2, KCNQ3, SLC7A14, MAD1L1, CLEC14A, APBA1, BCL2, FTH1, CCNYL1, ITM2C, SNTA1, GTF2IRD1, KLHL29, NRROS, CRBN, ANKRD29, NUDT12, CDH2, FRRS1, HDAC4, RNF4, IFNL1, PICALM, ZNF827, TAOK3, LTBP3, NES, MRNIP, TMEM200C, PRDM8, KCNC2, ACAT1, PRDX6, TMTC2, ZNF430, KCNK15, ODAD1, LBX2, PRSS27, ST6GALNAC2, WBP1L, TTLL4, RHOC, GYG1, CHPT1, OTUD7B, TFPI2, HOXC9, TBR1, FMN2, ATG101, AKT3, TULP4, EXOSC9, SDK1, TRIM40, HSD17B12, DAB1, MAP3K6, WDFY1, CYP2F1, FAM222B, ANTXR1, ABTB1, NABP1, KCNK12, CLEC9A, GFRA4, RDH8, SHANK2, PPP1R36, GRHL3, MTUS1, LTV1, GPR39, RABGAP1, ADA, MACROH2A1, GPR26, NUDT7, MYBPC2, B4GALNT4, ADAMTS12, TMBIM6, AGO4, SLC44A4, NCAPD2, SCARF2, RIN2, OXT, MYLK4, CTSF, PIEZO1, RPA1, CLU, HAS3, ZNF502, ESD, ZSWIM2, B3GAT1, CCDC42, PXN, DGAT1, MFSD2A, ARMH1, ECEL1, DPEP1, CBR4, DAW1, CFAP126, CEP72, CAD, RMDN1, EXOC6B, SQSTM1, RAD51, GALM, CLIP4, CD86, PLEKHG4B, GPRC5C, MPPED1, MSRA, FAT1, UNCX, RGS17, CTDP1, EML4, WNT2B, TUSC3, TCTN1, CLEC4C, BRD7, SPOP, AP2B1, ZSWIM4, ADAR, ESRRB, MICA, ATG5, TBC1D16, SMURF1, ACACA, D2HGDH, CNTN4, MAP3K1, FOXA1, ITPA, NUTM2D, STAT3, KIAA1549, KCNMA1, SLC7A2, USH1C, ZNF804B, CDK5, ABTB3, MFHAS1, GRID1, PDCD6IP, GCSAML, TTYH2, RTKN, AGAP1, SLC35F5, LZTFL1, TRIM15, POU2F2, POLR3H, MYOM3, CDK1, TTC7B, ZC3H3, SIAH2, SCYL2, DICER1, ANK1, UNK, AAK1, SHF, TM9SF4, TESC, PTH1R, NADK, KCNMB3, NUP88, RSPH14, PAPOLB, SEH1L, ZNF580, CDC42EP4, GLYATL3, ZFR2, EEPD1, NUBPL, PTPRG, CIT, LIMS2, GFOD1, WDR47, GJB6, PMEPA1, PHC3, ADGRA2, ESRRA, NFKB2, OLFML2A, VPS33A, KBTBD12, LDAH, PPFIBP1, ACTR6, SLC27A1, PRKACA, ADH4, LRRC3B, UQCRB, CLCN1, LGR6, RASGRF2, LPIN1, SKAP2, ATL2, NKX2-2, RXYLT1, AKAP9, FOXP2, HNRNPUL1, EXOSC10, NDRG4, FDCSP, DST, AKT2, NFIB, WRAP73, POLR3E, WASHC5, ZNF250, SMAD2, SUDS3, UBXN6, KIZ, EFNA2, NXN, SLC49A3, TDRD5, CYP4X1, CENPW, FGFBP2, ALG10, MORN1, UBE3A, HYOU1, OBI1, TRIM44, RAPGEF1, GRIA2, VGLL2, PSMD7, FBXO25, PCDHB15, KLHL35, RGL3, FAM193A, XPNPEP1, NXPH4, SWAP70, OC90, MIA3, ARPC2, SLC6A9, TMEM68, RNF39, COX11, LRIG3, HSBP1L1, CADPS, CNR1, COMMD2, SUSD5, GABRG1, NEUROG1, ROR2, BTBD3, SEC24D, TIPE2, ITPR1, CASKIN2, AGBL4, KLF10, RBM19, MICAL1, WBP2, CAMK4, ARHGEF12, KANSL1, RANBP9, CS, PAFAH1B1, IQGAP1, DOCK4, DTNB, EGR3, CYP3A43, MIB2, PYCR3, KIRREL3, SNX32, MTNR1A, FZD6, TRIB1, DLG2, FOXG1, TTC23, ZFP2, SHB, ZMAT4, DNAJA4, DNAH2, FREM1, LRMDA, LVRN, ITGBL1, MYOM2, PCGF5, KCTD15, KIF25, FOXK2, SF3B6, TMOD1, HSF5, COL20A1, PBX3, ZNF224, GALNT13, SLC44A1, SPART, ICAM2, BRPF3, EHD4, MOSMO, SERPINB7, DGKH, PALLD, ABI3BP, SH3RF2, SHISA3, HLA-DQB1, C2CD2, TRPC3, CALCRL, YIF1B, CHD2, TPST1, SNX25, IRF2BPL, PCTP, CALU, NLGN1, ACADSB, TYRO3, TAGLN3, CARD6, SP2, TLX1, ARHGEF10L, C22orf15, SPTBN2, SLC7A5, ANKRD36C, NLRC3, HIPK4, WWP1, FANCC, PAWR, DGKB, AJAP1, CRABP1, LRRC20, PAX7, VIPR2, ASB1, PDZD2, USP25, SH2B1, UBE2U, PCMTD2, OR10T2, TAX1BP3, PIGQ, RARA, PARD3, PCSK6, SBK3, LGI1, SLC30A6, RAD51D, PXDNL, RBFOX1, PTK2B, SPATA4, EMP2, GPR63, DHX33, ABAT, GALNT7, EMB, SLC51B, SLIT1, CACNA1D, ISG15, TFCP2L1, MCRS1, ATP9A, KBTBD11, PCDHB7, CLUH, PHLPP2, ZNF221, ATP8B3, CYP39A1, ZNF331, PKNOX1, ING4, KLK4, AP1M2, OLFML1, KCNJ5, ZNF300, ANO3, CACNA2D4, CDKN1B, ACTG1, KDM4B, MUC5B, TPBG, PWWP2B, CLIP2, GMDS, XKR6, LGALS3, STAG1, TRIM10, XKR7, PIK3R1, SIPA1L1, PLXDC2, PDE1A, TBC1D12, RNPEP, CHLSN, CREBRF, ERC1, OBSCN, CRADD, B3GNT9, TMEM63C, SNAPC2, DPP9, PCDHB8, ZPBP, DRD5, RHOBTB1, OCIAD2, COPS4, RIMS2, BNIP2, GRM4, LRP1, SDK2, TRIL, PAMR1, MALSU1, GLI2, CCDC93, CACNG2, IFFO2, HS3ST6, KNL1, ALG1, AGTRAP, GSG1, CORO1C, MED23, OCIAD1, EPHA10, ACOX3, WNK4, NYAP2, NRIP1, ROCK2, NTRK3, SHQ1, LGALS12, PARN, STX18, WNK2, ULBP2, ZNF727, LRRC8D, PCID2, ZNF232, IL6, ZNF318, GCNT2, UGP2, KLF2, ZNF618, ERGIC1, RUNX1, RPA3, PRLR, HSPBP1, TIPE3, STAT1, CLIC6, HJURP, CD151, YWHAG, CALHM2, PLXND1, EDC3, MUC4, PTPRS, SH3GLB1, MRPL3, GHSR, PRMT8, H4C13, DNAJC3, IPO8, GLB1L3, STX17, CCDC102B, SH3YL1, SLC22A23, SLC35F1, STX11, RBM5, GALNT9, NSMAF, CDK18, ELMO1, YAF2, C3orf52, RBFOX3, KTN1, FARP1, UBE2F, JOSD2, CNPY1, USP37, GPBP1, IQCE, SLC9C2, FAM20C, SFMBT2, PLAAT5, HOXA6, USP34, USP6NL, AXIN2, DCDC2, ARNT, LRP1B, ZNF549, CAVIN1, PLCH1, LEMD2, CHRNA2, ADH5, RREB1, SLC7A9, AKAP12, KSR2, SETDB2, RPTOR, TLE2, HEXIM1, IL1R2, KATNB1, TFAP2C, ARHGAP10, NFIA, NREP, AGA, ZNF792, SLC35D1, MLLT3, SLC25A29, ARVCF, NINJ2, KDM2B, B4GALNT3, EDEM1, ADCY9, CEP85L, PAOX, ARMS2, SPACA1, SLC16A5, VDR, GFRA2, NMU, TBC1D2, ZNF343, LUZP1, SLC6A12, COL12A1, MX2, TNXB, ZFHX3, TMEM59, YPEL1, RCAN1, ARHGEF18, IKZF2, CYB5R3, NAA15, LAMC1, CNTFR, RHOBTB2, PDE4DIP, CDH13, VAMP1, RIMS3, ESR1, STIP1, TTPA, CLEC16A, HDAC11, KDM5B, HHLA2, RCOR1, FLYWCH1, CNTNAP3, PTPRF, MSI2, TPPP, KIF13A, RNF17, ARHGAP22, LRRC1, EFCAB13, CPNE4, SEL1L, DPPA5, ENTPD3, CP, UBE2O, TCEANC2, UBE2T, DSN1, EXO5, WNT7B, SLC71A1, ARL4A, SSB, ACO2, KDM2A, HMBS, NPHP4, NFATC2, CXCL12, OLFM4, CLSTN2, CMIP, PLEKHG4

Column: nutrients-13-00099-s001.xlsx-S3-Supplemental_Table_S3_List_of_all_overlapped_genes_with_prior_studies_their_corresponding_CpGs_and_associated_feeding_variable
Caption: Click here for additional data file
Genes (7): RNF220, RBFOX3, CRYL1, LGI1, SFMBT2, DDAH2, SUDS3
